Paper: PMC8896202
Source: Rummagene, which extracts columns of genes from supplementary tables. Genes are given as human symbols even where the study used another organism, and not in the table's order.

Column: ijgm-15-2283.nxml--CXC_Chemokines
Caption: 14, CXCL 16, and CXCL17.From this, we found that B cell infiltration (P=0.001, coef=−4.48; **Table 4**)  Multivariate Cox Proportional Hazard Model of CXC Chemokines and 6 Infiltrating Immune Cells in LUADB cellCD8+T cellCD4+T cellMacrophageNeutrophilDendriticCXCL1CXCL2CXCL3CXCL5CXCL6CXCL9CXCL10CXCL11CXCL12CXCL13CXCL14CXCL16CXCL17
Genes (12): CXCL11, CXCL10, CXCL16, CXCL2, CXCL6, CXCL13, CXCL5, CXCL1, CXCL3, CXCL17, CXCL9, CXCL14

Column: ijgm-15-2283.nxml--Variables
Genes (15): CXCL13, CXCL1, CXCL2, CXCL5, CXCL11, CXCL9, CXCL16, CXCL6, CXCL10, CXCL17, CD8A, CXCL14, CXCL12, CXCL3, CD4
